Paper: PMC11190466
Source: Rummagene, which extracts columns of genes from supplementary tables. Genes are given as human symbols even where the study used another organism, and not in the table's order.

Column: mmc1.docx-0-Abbreviated_protein_names
Genes (82): ADA ADGRG1 ANGPT1 ANGPT2 ARG1 CA9 CCL13 CCL17 CCL19 CCL2 CCL20 CCL23 CCL3 CCL4 CCL7 CCL8 CD244 CD27 CD274 CD28 CD4 CD40 CD40LG CD5 CD70 CD83 CD8A CRTAM CSF1 CX3CL1 CXCL1 CXCL10 CXCL11 CXCL12 CXCL13 CXCL5 CXCL8 CXCL9 DCN EGF FASLG FGF2 GZMA GZMB GZMH HGF HMOX1 ICOSLG IFNG IL10 IL12RB1 IL13 IL15 IL18 IL2 IL33 IL4 IL5 IL6 IL7 KIR3DL1 KLRD1 LAG3 LAMP3 MMP12 MMP7 NCR1 NOS3 PDCD1 PDCD1LG2 PGF PTN TEK TNF TNFRSF12A TNFRSF21 TNFRSF4 TNFRSF9 TNFSF10 TNFSF12 TNFSF14 VEGFA

Column: mmc1.docx-2-Protein
Genes (22): ADGRG1 ARG1 CCL13 CCL17 CCL3 CCL4 CCL8 CD27 CD70 CD83 CXCL1 DCN FASLG GZMB IL15 MMP7 NCR1 PGF PTN TEK TNF TNFRSF4

Column: mmc1.docx-3-Protein
Genes (80): ADA ADGRG1 ANGPT1 ANGPT2 ARG1 CA9 CCL13 CCL17 CCL19 CCL2 CCL20 CCL23 CCL3 CCL4 CCL7 CCL8 CD244 CD27 CD274 CD28 CD4 CD40 CD40LG CD5 CD70 CD83 CD8A CRTAM CSF1 CX3CL1 CXCL1 CXCL10 CXCL11 CXCL12 CXCL13 CXCL5 CXCL8 CXCL9 DCN EGF FASLG FGF2 GZMA GZMB GZMH HGF HMOX1 ICOSLG IFNG IL10 IL12RB1 IL13 IL15 IL18 IL4 IL5 IL6 IL7 KIR3DL1 KLRD1 LAG3 LAMP3 MMP12 MMP7 NCR1 NOS3 PDCD1 PDCD1LG2 PGF PTN TEK TNF TNFRSF12A TNFRSF21 TNFRSF4 TNFRSF9 TNFSF10 TNFSF12 TNFSF14 VEGFA

Column: mmc1.docx-5-Unnamed_0
Genes (78): ADA ADGRG1 ANGPT1 ANGPT2 ARG1 CA9 CCL13 CCL17 CCL19 CCL2 CCL20 CCL23 CCL3 CCL4 CCL7 CD244 CD27 CD274 CD28 CD4 CD40 CD40LG CD5 CD70 CD83 CD8A CRTAM CX3CL1 CXCL1 CXCL10 CXCL11 CXCL12 CXCL13 CXCL5 CXCL8 CXCL9 DCN EGF FASLG FGF2 GZMA GZMB GZMH HGF HMOX1 ICOSLG IFNG IL10 IL12RB1 IL13 IL15 IL18 IL4 IL5 IL6 IL7 KIR3DL1 KLRD1 LAG3 LAMP3 MMP12 MMP7 NCR1 NOS3 PDCD1 PDCD1LG2 PGF PTN TEK TNF TNFRSF12A TNFRSF21 TNFRSF4 TNFRSF9 TNFSF10 TNFSF12 TNFSF14 VEGFA

Column: mmc1.docx-8-Protein
Genes (50): ADA ADGRG1 ANGPT2 CCL19 CCL20 CCL23 CCL3 CCL7 CD27 CD274 CD4 CD40 CD5 CD83 CRTAM CSF1 CX3CL1 CXCL1 CXCL10 CXCL11 CXCL12 CXCL13 CXCL8 CXCL9 DCN FASLG GZMA GZMB GZMH HGF IFNG IL10 IL12RB1 IL18 IL6 IL7 KLRD1 LAG3 NCR1 NOS3 PDCD1 PDCD1LG2 PGF TNF TNFRSF12A TNFRSF21 TNFRSF4 TNFRSF9 TNFSF14 VEGFA

Column: mmc1.docx-9-Protein
Genes (28): ADGRG1 ANGPT2 CCL13 CCL20 CCL23 CCL4 CCL7 CCL8 CD274 CD4 CSF1 CX3CL1 CXCL1 CXCL13 CXCL8 DCN GZMB GZMH HGF ICOSLG IL4 IL6 LAG3 MMP12 TEK TNFRSF12A TNFSF12 VEGFA
